Gene lists read by software from the paper's tables and supplementary files (Rummagene). Names were converted to human gene symbols, whatever the organism studied; row order is not kept.

Genes (108): PNLIPRP3, SBSN, KRT78, RAET1L, LIPK, MGLL, SPINK5, DENND10, CNST, GPX3, ANKRD37, PLK3, SDR9C7, WFDC12, ZNF426, PPL, ATG9B, PDIA6, AHNAK2, SPRR2D, CRCT1, EPS8L1, KLK13, CSTA, SCD, CYP4F22, ESAM, ALOX12B, PAPSS2, GFOD2, ARHGAP10, NR1D1, SACK1D, SPIRE1, C12orf56, PIM1, CRISP3, CYSRT1, KPRP, ESPL1, SLURP1, TMPRSS11B, PPP1R3C, PADI1, SPNS2, SERPINB4, IL1A, LPIN1, ANKRD31, CFAP20DC, TIMP2, TMEM80, UACA, GYS2, CRNN, BCO2, CPA4, ARK2N, NINL, ME1, LY6G6C, KRTDAP, SASH1, UPP1, MROH6, PCSK5, TGM3, EDN3, LCE3E, SMOX, SPRR2B, GJB6, CDA, EPGN, CYP2C18, FAM25G, IL36A, LY6K, LCE3D, KRT16, PDZD2, ACER1, DMKN, RMND5A, PLA2G4D, SFTA2, SLC10A6, CWH43, SPRR2E, DSG1, TCP11L2, RDH12, YOD1, TGM1, EREG, ALOX12, ANKRD20A1, AKR1B10, ZBED2, SERPINB3, CRISP2, SPINK7, AIF1L, SERPINB12, CLDN17, KLK12, KRT1, TPRG1
Column: pone.0026602.s004.pdf-0-Gene_Symbol
Caption: (p<0.05), which yielded a list of 960 probe sets used for subsequent comparative analyses (**Table S2**)  Affymetrix read outs for 960 probe sets representing those differentially expressed by at least 2-fold. (PDF)  Click here for additional data file

Genes (116): ITPKC, IFRD1, SCEL, CALML5, TNIP1, RHCG, SLC6A9, PAX9, QSOX1, SERPINB7, GRPEL2, AREG, WNK1, ST8SIA6, EML1, KAT2B, PI3, HECTD1, CIMAP2, SACK1A, MAP2, LRRC20, KRT16, TIMP2, SNX24, ABLIM3, CABLES1, OSBPL10, KIF21A, ABTB2, ERO1A, DKK4, CYP2B6, RNF169, XG, PRSS3, MROH6, PLCXD1, SNX9, CYP2C19, SULT2B1, CCDC127, TSC22D2, DOCK9, EDN2, KIAA0232, CNKSR3, MOSPD1, PHLDA1, ZNF83, MYEOV, FAM180A, GPSM2, GPSM1, IL36R, HMOX2, EPG5, VASN, CYSRT1, ARG1, KRT6B, TYRO3, DUSP4, PI4K2A, CNFN, ADCY9, SULF2, RBP7, RNASE7, MPRIP, ECM1, PINK1, FAM167A, PHACTR2, ALDH3A1, PFKFB2, TRIP10, FUT6, GSDMA, CRYBG2, MUCL3, MAB21L4, EVC, ADIPOR2, ARHGEF4, SERTAD2, RANBP9, BICDL1, PADI3, FNDC4, USP53, KATNBL1, SERPINB13, IL18, TGFA, IL36RN, PTK6, RHOD, PELI1, ARHGAP27, PMAIP1, EMP1, DUSP14, ADH7, CDSN, PPP2R2C, SPRR1A, HAL, WWC2, SYNPO2L, GCOM1, SMC4, CGNL1, S100A14, GALNT1, SEC14L1
Column: pone.0026602.s004.pdf-1-Gene_Symbol

Genes (118): BMAL2, NIBAN2, ANKRD62, CIART, TENT5B, ZDHHC23, LGALS7, IL1RN, WDR26, TUBB6, EPS8L2, ELOVL7, PRDM4, RDH13, MAP3K9, BLVRB, RASAL2, SLC37A2, PRDM1, RND3, TP53I3, SHROOM3, NUP214, USP6NL, CCNE1, USP2, AFAP1L2, PLEKHG6, RIOK3, OSBP2, TRPS1, PABIR2, PDCD6, TICAM1, TENM2, SPRR1B, ITSN2, KATNBL1, CYP4F3, PSMC6, LNX1, CPTP, CSTB, ARLN, NUCB2, ARL4C, ABHD3, TEAD1, LGI3, ECHDC3, DENND2C, CMAS, OXSR1, SECISBP2L, TMEM86A, SPATA31H1, NHSL1, MAP2K1, ZYG11A, GARRE1, DUSP16, RUSC2, TGFB2, CLIC3, SH3GL1, UBL3, SOWAHC, C6orf132, PGLYRP3, EVPL, IL22RA1, ACADM, NQO1, NPAS2, ATOSA, CCNYL1, TOM1, PER1, PTPN3, PYGB, IGFL1, NPEPPS, MXD1, TEC, RABGEF1, ALDH3A2, ABLIM1, SEC14L2, KLF11, ULK3, SRSF5, FBXO34, TTC9, EPHA2, MPZL3, ZNF365, C1GALT1, AFDN, TUFT1, ABHD12, IDI1, ZNF212, CCN1, ZNF431, ZBTB34, HYCC1, KRT14, DLGAP1, CTNNAL1, DLX5, SNRK, SH3BGRL2, IL12A, NPC1L1, EIF3A, SLK, TIPE3, DSG3
Column: pone.0026602.s004.pdf-2-Gene_Symbol

Genes (110): TSPAN7, RASA4, TMEM179B, MSLN, GALC, GSTK1, IRF8, OAS2, TGFBI, CD302, PGM2L1, PTPRJ, ARHGEF3, TCTN3, GNPTAB, AIF1, SGK1, TSLIG2, RAB29, TRIM21, TMEM116, SPATA6, CDC42SE2, COX5B, RARB, CLDN1, CD151, CD81, PRCP, MYBPC1, PHC3, DDX60, PARP3, MSR1, AHR, LAMB3, ME2, SELENBP1, LIFR, SLCO2B1, STING1, DOCK8, TXNDC12, GBP1, TAPBP, UPK2, AP1S3, LHFPL2, ARHGAP18, NCF4, GPR34, PPIL3, CTSS, ACP2, SP110, GBP2, IQCJ, SH3BGRL, UCP2, DTX4, GNS, GIMAP2, SMAD1, PSME1, APOL4, TAPBPL, ANTXR2, CD4, RAB8B, FLOT2, GBP4, FCHSD2, FMO4, ITGB6, CCSER1, HSD17B11, EEIG2, RASSF4, ST3GAL5, BTG2, SP100, P2RX4, PSMB9, MLLT3, ALCAM, APOBEC3G, CDC14A, PAK1, CD3G, MERTK, SEC24D, LXN, CTSO, PLTP, NFATC2, PRR15L, INPP4B, RPS28, SLC52A3, DGUOK, CD74, CD2, OAS1, BHLHE41, RPLP2, TMEM216, SGPP2, PLA2G10, TMEM63A, PRSS23
Column: pone.0026602.s004.pdf-4-Gene_Symbol

Genes (34): AGR2, CFB, GLRX, PIGR, CXCL6, ALOX5, IGFBP3, PLAAT4, WFDC2, CXCL13, SLC44A4, CXCL1, SYTL2, PLAC8, PLAT, TSPAN15, MUC3B, TRIM31, EDIL3, VNN2, HAS2, CFI, MMP7, VTCN1, CFH, TSPAN1, DUSP10, RARRES1, CHST9, IL19, ASS1, GSDMB, VGLL1, APOL1
Column: pone.0026602.s004.pdf-6-Gene_Symbol

Genes (31): ME1, ALOX12, SBSN, PLAT, LCE3E, GYS2, CXCL6, PIGR, CFB, DSG1, CRISP3, LCE3D, TSPAN1, SLC44A4, CLDN17, PLAC8, ASS1, MMP7, TRIM31, PNLIPRP3, KPRP, CFH, CRCT1, KRT1, TGM3, AGR2, SPINK7, IL19, KRTDAP, WFDC2, SERPINB12
Column: pone.0026602.pdf-1-Gene_Symbol

Paper: PMC3206802
